Gene lists read by software from the paper's tables and supplementary files (Rummagene). Names were converted to human gene symbols, whatever the organism studied; row order is not kept.

Genes (7): BAX TAGLN TGFB1 GJA1 ACTA2 GAPDH TP53
Column: jrd-65-215.nxml--Gene
Caption: kb DNA ladder (iNtRON Biotechnology) as a reference and stained with RedSafe™ (iNtRON Biotechnology). **Table 1**  Primers used for quantitative PCRBAXBCL-2P53ACTA2TAGLNTGFB1CX43GAPDH

Paper: PMC6584179
